Gene lists read by software from the paper's tables and supplementary files (Rummagene). Names were converted to human gene symbols, whatever the organism studied; row order is not kept.

Genes (13): MT-ATP6, MT-ATP8, MT-CO1, MT-CO2, MT-CO3, MT-CYB, MT-ND1, MT-ND2, MT-ND3, MT-ND4, MT-ND4L, MT-ND5, MT-ND6
Column: ieae109.nxml-Table_2-Feature

Paper: PMC11631095
